Paper: PMC9528698 (part 1 of 51)
Source: Rummagene, which extracts columns of genes from supplementary tables. Genes are given as human symbols even where the study used another organism, and not in the table's order.

Column: NIHMS1835045-supplement-Supp_table_65_4.xlsx-control_LMNA-Gene
Genes (26): CD96, CDC42EP4, EGFLAM, ELANE, ESRRG, FASN, GPAT3, HPSE2, IGF1, KCNE1, KCNJ6, LBP, LPIN1, LRP4, MT1A, MT1M, NAMPT, OSBPL1A, PDE10A, PGM3, PIM1, PTX3, RTN4RL1, SEPTIN9, SLC1A3, STOX1

Column: NIHMS1835045-supplement-Supp_table_42.xlsx-LMNA_control-Gene
Genes (295): AAMDC, ACACB, ACYP2, ADAMTS10, ADCY9, ADGRG6, ADGRG7, AHDC1, AKR1B1, ALDH1L2, ALOX15B, AMY2B, ANTXR1, ANXA4, ARHGEF10L, ARID1B, ARRDC2, ARRDC3, ASB14, ASCC1, ATF6, AUH, AXL, BTBD9, C5, C9orf153, CA8, CALCOCO2, CALCR, CCDC146, CCDC30, CCDC40, CCDC60, CCND3, CCNY, CD163, CD302, CD99, CDC42EP3, CELF2, CEP126, CERS6, CHKA, CHPT1, CLEC4E, CNRIP1, CNST, CNTRL, CPM, CPSF6, CRISPLD2, CSGALNACT1, CTDSPL, CTTNBP2, CXCR4, DAAM1, DAPK1, DDIT4, DEPTOR, DERA, DIP2B, DIP2C, DOCK11, DOCK5, DTNA, ELL2, ELMO1, ERI3, EVA1C, FAH, FAM111A, FAM117B, FAM153A, FAM177B, FAR2, FGD2, FGL2, FKBP5, FMN1, FOLR1, FOXN3, FRAT1, GAB1, GABRB2, GALNT2, GARNL3, GCNT1, GFOD1, GLIS3, GLO1, GNAQ, GNB5, GPATCH2L, GRAPL, GRB10, GREB1, HBB, HCLS1, HECTD4, HERPUD1, HTRA1, HYAL1, HYAL2, IGF1R, IGSF21, IL3RA, IMMP2L, INSR, JAK1, JMY, KAT6A, KIAA0513, KIF13B, KLF2, KLF7, KLF9, KLHL24, KLRC4-KLRK1, LDLRAD4, LEPROTL1, LHFPL6, LIMD1, LONRF1, MAN1A1, MAN2A1, MARCHF8, MED13L, MEGF6, MKLN1, MMP24OS, MRC1, MRPL3, MS4A14, MS4A4A, MS4A4E, MTMR1, MTURN, MXD4, NAALADL2, NBEA, NBPF26, NCK2, NCOA3, NETO2, NHLRC2, NHSL1, NNMT, NOTCH2, NPPA, NPPB, NSL1, NUDT16, OGFRL1, P2RY13, PALD1, PAPOLG, PARVB, PDE3B, PDE4D, PDGFB, PDGFC, PDK4, PER1, PES1, PHLPP1, PIAS2, PICALM, PIK3IP1, PIK3R5, PKP2, PLEKHA1, PLEKHG1, PMS1, PPARGC1B, PPM1L, PRKAB1, PRKAR2B, PRKCE, PRKCH, PRPS1, PRSS23, PSMA1, PSME4, PSTPIP2, PTEN, PTK2B, PUS7, QTMAN, RAP1A, RBMS3, RBP7, RCAN1, RCSD1, RGS1, RHOBTB3, RNF115, ROCK1, RPS6KA2, RUMY1, RUNX2, RYBP, SAP25, SARAF, SESN1, SFXN5, SH2D4A, SH3TC1, SHMT1, SIRT1, SIRT5, SLC19A2, SLC1A3, SLC2A13, SLC35E3, SLCO3A1, SMAP2, SMARCA2, SMIM3, SMYD4, SNRNP70, SNX25, SORT1, SPATS2L, SPTLC2, SRGAP1, SRGAP2, SRGAP2B, SRGAP2C, ST6GALNAC3, ST8SIA5, STARD9, STX3, STX6, SUPT3H, SUSD6, SYCP3, SYNE3, SYT9, TACR1, TAF4B, TAMALIN, TANC2, TBC1D10A, TBC1D15, TBC1D16, TBXAS1, TCERG1L, TCF12, TCN2, TET3, TEX2, TFCP2L1, TIPE3, TLR2, TM6SF1, TMED10, TMEM255B, TMEM64, TNFRSF21, TPK1, TPM1, TRAF5, TRIM22, TRIM7, TSC22D3, TSHR, TXNIP, U2AF1, UNC79, URI1, USP24, VAPA, VNN1, WASF2, WASHC2A, WASHC2C, WASHC4, WDR27, WDR41, WDR81, WLS, WNT5B, XG, XPR1, YAF2, YPEL5, ZBTB16, ZDHHC14, ZFAND5, ZMYND11, ZNF117, ZNF189, ZNF263, ZNF706, ZNF846

Column: NIHMS1835045-supplement-Supp_table_42.xlsx-PKP2_control-Gene
Genes (113): ADGRG6, ALDH1L2, ALOX15B, ANKRD22, ANKRD33B, ARRDC2, ASB14, AXL, AZIN1, BCAT1, CCDC40, CCND3, CD99, CDC42EP3, CELF2, CERS6, CHKA, CHPT1, CLEC4E, CNRIP1, CPEB3, CPM, CSGALNACT1, CTDSPL, CTTNBP2, DDIT4, DEPTOR, DIP2B, DTNA, EBI3, EGFL7, ELMO1, EVA1C, FAM117B, FAM153A, FAM177B, FAR2, FGD2, FKBP5, FMN1, FOXN3, FRAT1, GAB1, GALNT2, GARNL3, GLIS3, GRAPL, GREB1, HBA2, HBB, HECTD4, HERPUD1, IL3RA, INSR, KLF2, KLF9, LPAR1, MAN1A1, MED13L, MRC1, NBEA, NBPF26, NCOA3, NHSL1, NSL1, NUDT16, OGFRL1, P2RY13, PDE3B, PDGFC, PDK4, PIAS2, PICALM, PRKAR2B, PRKCH, PRPS1, PSMA1, PSTPIP2, PTEN, RHOB, RHOBTB3, SDK1, SGMS1, SIRT5, SORT1, SPTLC2, SRGAP1, SRGAP2, SRGAP2B, SRGAP2C, STXBP6, SUPT3H, TAF4B, TANC2, TBC1D15, TBXAS1, TCF12, TCF7L1, TNFRSF21, TRAF5, TRIM7, TSC22D3, TSHR, TTC28, TXNIP, VNN1, WASHC2A, YAF2, ZDHHC14, ZFAND5, ZNF117, ZNF189, ZNF846

Column: NIHMS1835045-supplement-Supp_table_42.xlsx-PVneg_control-Gene
Genes (90): ACYP2, ADGRG6, ANKS1A, ARRDC2, ARRDC5, ASCC1, AXL, BCAT1, CCND3, CD99, CELF2, CHKA, CHPT1, CNRIP1, CPM, CSGALNACT1, CSMD1, CTDSPL, CTTNBP2, DEPTOR, DIP2B, DLGAP2, DOCK5, DSCAML1, ELMO1, FAM177B, FKBP5, FOXN3, FOXO3, GAB1, GABRB2, GARNL3, GLIS3, GOLGA6L9, GRAPL, HECTD4, IGSF21, INSR, KIAA0513, KLF7, KLF9, MAN1A1, MED13L, MRC1, NAALADL2, NCF1, NCOA3, NHSL1, NOTCH2, NPPA, NPPB, NREP, PDE3B, PDGFB, PDGFC, PECAM1, PIAS2, PRKAR2B, PRKCH, PSME4, PSTPIP2, RBP7, RNF115, SGMS1, SH3RF1, SHMT1, SLC26A3, SLC27A6, SLC35E3, SMYD4, SNX10, SORT1, SRGAP1, SRGAP2, SRGAP2B, SSH2, TBC1D19, TBXAS1, TMCC1, UBE2K, UHRF2, USP24, WASF2, WASHC2A, ZBTB16, ZDHHC14, ZNF117, ZNF189, ZNF263, ZNF846

Column: NIHMS1835045-supplement-Supp_table_42.xlsx-RBM20_control-Gene
Genes (80): ACACB, ACTA1, ADAMTS10, ADGRG6, ALOX15B, ARID1B, ARRDC2, AUH, CCDC146, CCND3, CD163, CERS6, CHKA, CHPT1, CLEC4E, CNRIP1, CNTRL, CSGALNACT1, CTTNBP2, DEPTOR, DTNA, ELMO1, FAM117B, FAM177B, FKBP5, GAB1, GALNT2, GARNL3, GFOD1, GLIS3, GRAPL, GRB10, HCLS1, HECTD4, HERPUD1, IGSF21, INSR, KLF7, KLF9, MAN1A1, MAN2A1, NBEA, NHSL1, NPPB, NUDT16, OGFRL1, PDE3B, PDGFB, PDGFC, PPM1L, PPP2R5A, PRKCE, PRKCH, PSMA1, PSME4, PSTPIP2, RBMS3, RHOBTB3, SIRT5, SNX25, SORT1, SRGAP1, SRGAP2, SRGAP2B, ST6GALNAC3, TANC2, TMEM255B, TPM1, TSHR, TXNIP, USP53, WASF2, WASHC2A, XKR6, XPR1, YAF2, ZBTB16, ZFAND5, ZNF189, ZNF846

Column: NIHMS1835045-supplement-Supp_table_42.xlsx-TTN_control-Gene
Genes (302): ABAT, ACACB, ACP6, ACTA1, ACYP2, ADAMTS10, ADCY9, ADGRG6, AGAP1, AHDC1, AKR1B1, AKT3, ALDH1L2, ALOX15B, AMN1, ANKRD22, ANKRD33B, ANKS1A, ANTXR1, ANXA4, ARHGAP12, ARHGEF10L, ARID1B, ARRDC2, ARRDC3, ASB9, ASCC1, ATF6, AUH, AXL, BATF3, BCAT1, C5, CA8, CACNB4, CALCOCO2, CALCR, CALCRL, CAMTA1, CASK, CCDC146, CCDC30, CCDC40, CCDC60, CCND3, CCNG2, CD163, CD302, CD99, CDC42EP3, CELF2, CEP350, CERS6, CHKA, CHPT1, CLEC4E, CNRIP1, CNST, CNTRL, COL14A1, CPM, CRISPLD2, CSGALNACT1, CSRP3, CTDSPL, CTTNBP2, DAAM1, DAPK1, DEPTOR, DERA, DIP2B, DIP2C, DLG2, DLGAP2, DOCK11, DOCK5, DSCAML1, DTNA, DTX2, EEF1A2, ELMO1, EVA1C, FAM111A, FAM117B, FAM153A, FAM174B, FAM177B, FAR2, FGD2, FKBP5, FMN1, FOXN3, FRAT1, GAB1, GABRB2, GALNT2, GARNL3, GCNT1, GFOD1, GLIS3, GNAQ, GNB5, GPATCH2L, GPCPD1, GPR34, GRB10, GREB1, HCLS1, HECTD4, HERPUD1, HNRNPUL1, HTRA1, IGF1R, IGSF21, IL3RA, IMMP2L, INPP4B, INSR, IP6K3, IRF2BP2, JAK1, KCTD3, KIAA0513, KIF13B, KLF7, KLF9, KRCC1, LDLRAD4, LEPROTL1, LIMD1, LOC102723475, LONRF1, LRRK1, MACROD2, MAN1A1, MAN2A1, MB, MED13L, MMP24OS, MRC1, MRPL3, MS4A14, MS4A4A, MS4A4E, MS4A6A, MTURN, MXD4, NAALADL2, NBEA, NCF1, NCK2, NCOA3, NCOA4, NHLRC2, NHSL1, NNMT, NOC3L, NOTCH2, NPPA, NPPB, NREP, NSL1, NUDT16, OGFRL1, P2RY12, P2RY13, PALD1, PAPOLG, PDE3B, PDGFB, PDGFC, PDK4, PELI2, PHLPP1, PIAS2, PICALM, PIEZO1, PIK3IP1, PIK3R5, PIP5K1B, PKD2, PKP2, PLEKHA1, PMS1, PPARGC1B, PRIMPOL, PRKAB1, PRKAR2B, PRKCE, PRKCH, PRPS1, PRSS23, PRUNE2, PSMA1, PSME4, PSTPIP2, PTEN, PTPRG, QTMAN, RBP7, RCAN1, RCSD1, RHOBTB3, ROCK1, RPS6KA2, RTN4RL1, RUMY1, RUNX2, SDK1, SESN1, SFXN5, SGMS1, SH2D4A, SHMT1, SIRT1, SIRT5, SLC15A2, SLC19A2, SLC1A3, SLC25A15, SLC35E3, SLC40A1, SLC5A1, SLITRK4, SMAP2, SMARCA2, SMPX, SMYD4, SNRNP70, SNX10, SNX25, SORT1, SPATA9, SPATS2L, SPTLC2, SRGAP1, SRGAP2, SRGAP2B, SRGAP2C, ST6GAL1, ST6GALNAC3, STAMBPL1, STARD9, STT3B, STX6, SUPT3H, SYCP3, SYNE3, TAF4B, TANC2, TBC1D10A, TBC1D15, TBC1D16, TBXAS1, TCF7L1, TDRD10, TET3, TEX2, TFCP2L1, THNSL2, TLR2, TM6SF1, TM9SF3, TMEM255B, TMOD1, TMOD2, TMT1A, TNFRSF21, TPD52, TPK1, TPM1, TPTEP2-CSNK1E, TRAF5, TRIM7, TSC22D3, TSHR, TXNIP, USP24, VNN1, WASF2, WASHC2A, WASHC4, WDR41, WDR81, WLS, WNT5B, XPR1, YAF2, ZBTB16, ZC3H12D, ZC3H6, ZCCHC14, ZDHHC14, ZFAND5, ZFP36L2, ZNF117, ZNF189, ZNF263, ZNF562, ZNF627, ZNF706, ZNF846

Column: NIHMS1835045-supplement-Supp_table_11_4.xlsx-LMNA_control-Gene
Genes (633): ABCG2, ABHD2, ABTB2, ACADL, ACSM5, ACSM6, ADAM22, ADCY10, ADGRG7, ADGRL3, AGAP5, AKTIP, ALAD, ALCAM, ALDH3A2, ALDOB, ALKAL2, AMPH, ANK3, ANKRA2, ANKRD42, ANKRD45, ANTXR2, APBB2, APBB3, APOL4, APPL2, ARFGEF3, ARGLU1, ARHGAP1, ARHGAP24, ARHGAP26, ARL13B, ARRDC3, ARSD, ARSJ, ARVCF, ASCC3, ASNS, ASPM, ATAD2, ATG13, ATG4A, ATOH8, ATOSA, ATP10D, ATP1B4, ATP2C1, ATP6V1B2, ATP8B1, ATPSCKMT, ATRNL1, ATXN7L1, B3GALNT2, B3GALT5, BABAM2, BACH2, BAIAP2, BCL2, BCL2L1, BICD1, BLOC1S2, BRD4, BRD8, BRINP1, BTBD8, BTBD9, C14orf132, C1QTNF7, C1orf198, C1orf21, C21orf91, C5AR1, C5orf46, C6, C6orf62, CACNA1B, CACNA2D1, CAMK2B, CASD1, CASQ2, CBFB, CC2D2A, CCDC24, CCDC28A, CCDC93, CCSAP, CD81, CDC5L, CDKL5, CDKN1A, CEP120, CEP350, CERS6, CFAP58, CFAP61, CFAP69, CHD2, CHIC2, CHST3, CLASP1, CLEC16A, CLHC1, CLTCL1, CNKSR3, CNTRL, COBL, COL12A1, COL16A1, COL23A1, COL7A1, COX10, CPEB4, CPED1, CRB1, CREBBP, CRIM1, CRTC2, CRY1, CRYBG3, CTNNAL1, CTNND1, CUX2, CYLD, DAZAP1, DCBLD2, DDB2, DDR2, DDX60, DHFR, DHRS3, DHX15, DHX32, DHX36, DHX9, DIAPH1, DIP2B, DIPK2A, DIXDC1, DLG5, DLGAP1, DMTF1, DNAI3, DNAJA2, DNTTIP1, DOCK1, DOCK4, DOCK5, DPYSL2, DPYSL3, DYNC1I1, DYNC2LI1, DYRK1A, DYRK1B, DZIP1, DZIP3, EDA2R, EDEM1, EDNRA, EFNA5, EFR3A, EIF2AK3, EIF4G1, EIF4G2, ELF1, ELP1, EMC10, ENAH, EPAS1, EPB41L4B, EPHA7, ERCC4, ERCC6, ERI2, ERMARD, EVA1C, EXOC6, EXOC6B, EXT1, FAM120B, FAM161A, FAM184A, FAM186A, FAM194C, FAM204A, FAM20C, FAM241A, FAM47E-STBD1, FAT3, FAT4, FBRSL1, FBXO34, FDXR, FERRY3, FGD4, FGFR1OP2, FKBP5, FLACC1, FLG, FLI1, FLNB, FMNL3, FMO4, FNDC3B, FOXO1, FOXO3, FOXP2, FREM2, FRMD4B, FXR2, GABPA, GABPB2, GALNT10, GALNT2, GDF15, GEMIN8, GEN1, GFOD1, GLDN, GLG1, GLRB, GLS, GOLGB1, GPHN, GPR137C, GPR171, GPR173, GPR176, GPRASP1, GPX7, GRIA3, GRK3, GSDMB, GTF2A1, GTF2IRD1, GTF3C1, GTPBP2, GUF1, GXYLT1, HAPLN3, HBA1, HBA2, HBB, HBP1, HDAC4, HDAC7, HDDC2, HEG1, HEPH, HMGN1, HMGN2, HS3ST3A1, HSPA2, HSPA4, HSPH1, HYAL4, IFT43, IFT54, IFT57, IFTAP, IGF1R, IGF2R, IGSF11, ILDR2, INPP5F, INSR, INTS13, INTS2, INTS3, IP6K3, IQUB, IRF6, ITGB8, ITPR2, JAK1, JAK2, JARID2, KATNIP, KCNAB2, KCNJ3, KCNJ4, KCTD8, KDM3A, KDM5A, KIAA0825, KIAA1191, KIAA1217, KIAA1614, KIF13A, KLF9, KLHL2, KLHL36, KPNA4, LARP4, LDLRAD4, LENG8, LEPR, LGALS4, LIMA1, LIN7A, LMOD1, LPIN1, LRIG1, LRRC1, LRRCC1, LRTM3, LTBP1, LTN1, MAGI2, MAGT1, MAIP1, MAN1B1, MAN2C1, MAP1B, MAP2, MAP3K3, MAP3K7, MAP3K7CL, MAP6, MARK1, MATN2, MBD6, MBOAT2, MCAM, MDM2, MEAF6, MED12L, MED14, MED30, MFAP3, MGAT3, MID1, MKNK2, MMP24OS, MRPS31, MRTFB, MSANTD4, MSH3, MSH4, MSRB2, MT-CO3, MT-ND5, MTM1, MTMR14, MTURN, MTUS1, MXD4, MYEF2, MYH11, MYL4, MYLK, NAAA, NAIP, NCBP3, NCKIPSD, NCR3LG1, NDFIP2, NEB, NEDD4L, NEDD9, NEK3, NEURL1B, NFASC, NFE2L1, NIBAN1, NPAS3, NPHP4, NSUN2, NUAK1, NUP62CL, OBSCN, ODC1, OGA, OGDHL, OGFRL1, OSBPL6, OSER1, OXCT1, P2RY12, P3H2, P3H3, PABPC4, PAFAH2, PALM2AKAP2, PAPPA, PARD3B, PARP8, PARVA, PATZ1, PCSK5, PDCD4, PDE3B, PDE7A, PDLIM1, PDZD2, PEBP4, PGAP2, PHF2, PHF20L1, PHF21B, PHF3, PHLDA3, PHYHD1, PI4KB, PIK3CA, PIK3R1, PIWIL4, PKD2, PKNOX1, PLA2G5, PLAGL2, PLCE1, PLEKHM1, PNCK, PNMT, PNPLA2, POLH, POLR2A, PPFIA1, PPM1B, PPM1E, PPM1L, PPP1CB, PPP2R2B, PPP4R3A, PREP, PREPL, PRICKLE1, PRICKLE2, PRKCE, PRKD1, PRKG1, PROS1, PRTFDC1, PRUNE2, PSMA1, PSMD8, PSME4, PTCHD4, PTH1R, PTPN11, PTPN14, PTPN20, PTPRM, PWWP3B, QSOX1, QSOX2, RAB11FIP1, RAB11FIP3, RAB31, RAB4A, RAD21, RAI2, RANBP17, RBL2, RBM15, RBM5, RBMS3, RBPMS, RECQL5, REEP1, RELL1, RGS11, RHBDL2, RHOBTB1, RIMOC1, RMDN2, RND3, RNF103-CHMP3, RNF146, RNF175, RNF19A, ROCK2, RORA, RPS6KA2, RPTOR, RRAS, RRAS2, RRBP1, RRM2B, RSBN1, RTN3, RYBP, SAMD12, SAMTOR, SCGB3A2, SDSL, SEC16A, SEL1L, SERPINB6, SETBP1, SF3B1, SGCE, SGTB, SH3BGR, SH3RF3, SH3YL1, SHC4, SHOC1, SKI, SLAIN2, SLC12A4, SLC15A4, SLC16A9, SLC1A3, SLC25A27, SLC25A28, SLC25A29, SLC25A30, SLC35G1, SLC3A2, SLC43A2, SLC4A7, SLC66A2, SLC6A1, SLC6A12, SLC6A6, SLC7A8, SLC9A8, SLITRK4, SLK, SMAD1, SMAD4, SMC6, SMOC2, SNAP47, SNCA, SNRK, SOCS2, SOS2, SPART, SPATA18, SPATA6L, SPINK1, SPOCK1, SPPL2B, SRCIN1, SRGAP3, STAT4, STX19, SVIL, SWAP70, SYT11, TAB3, TBC1D1, TBC1D8, TBC1D9, TBCE, TFCP2, TG, TGFB3, TK2, TMEM131L, TMEM185A, TMEM260, TMEM71, TMEM8B, TMTC1, TNFRSF10B, TOP1, TOP3B, TPD52L1, TPM3, TPST1, TRAF1, TRPC1, TSC22D2, TTC21A, TTC28, TTC39C, TTLL7, TUBA1A, TXLNB, UACA, UBR4, UCHL1, ULK1, UNC80, UPF1, UPP1, URB1, USP19, USP25, USP38, USP53, USP6NL, UST, VAMP7, VCL, VPS41, VWC2L, WASHC2A, WASL, WDR35, WEE1, WIPF3, WNT9A, XPC, XPO1, XPR1, XRN1, YBX3, YPEL1, YTHDC1, YWHAG, ZBTB1, ZBTB16, ZDHHC14, ZMAT1, ZMAT3, ZMIZ1, ZMIZ2, ZNF106, ZNF117, ZNF142, ZNF189, ZNF287, ZNF407, ZNF441, ZNF516, ZNF561, ZNF622, ZNF678, ZNF727, ZNF736, ZNF821, ZNF827, ZNF844, ZRANB1, ZSCAN30, ZSCAN5A, ZUP1, ZYG11B

Column: NIHMS1835045-supplement-Supp_table_11_4.xlsx-PKP2_control-Gene
Genes (158): ABCG2, ADAM22, ADAM28, AGAP5, AKTIP, AMPH, ANKRA2, ANTXR2, APPL2, ARHGAP24, ARHGAP26, ARL13B, ARRDC3, ASIP, ATAD2, ATOSA, ATP2C1, ATRNL1, BCL2, BTBD8, C1orf21, C5AR1, C5orf46, C6, CCDC93, CDKL5, COL23A1, COX10, CPEB4, CPNE8, CREBRF, CRIM1, CRK, CTTN, CYP3A5, DDX60, DERA, DHRS3, DHX15, DIAPH1, DIP2B, DOCK5, DPYSL2, EDNRA, EXOC6, FBXO42, FGD4, FKBP5, FLNB, FNDC3B, FNIP2, FOXO1, FOXO3, GABPA, GABRB1, GBF1, GEN1, GLT8D2, GPR137C, GRK3, HBA1, HBA2, HBP1, HDAC4, HEG1, IGF2R, IL31RA, INPP5F, JAK1, JARID2, KLF9, KLHL36, LDLRAD4, LTBP1, MAP2, MBOAT2, MED12L, MFAP3, MRTFB, MTM1, MTMR14, MTUS1, NAAA, NEDD4L, NFE2L1, NFKBIA, NSL1, PCSK5, PDCD4, PDE7A, PDLIM1, PDZD2, PEX14, PGAP2, PIK3IP1, PIK3R1, PLCE1, PM20D2, PPFIA1, PPM1B, PPM1L, PROS1, PSD3, PTPN14, PWWP3B, RAD21, RAI2, RELN, RHOBTB1, RMDN2, SHOC1, SLBP, SLC1A3, SLC25A30, SLC49A4, SLC4A7, SLC66A2, SLC7A8, SLITRK4, SMAD4, SMC6, SMOC2, SNAP47, SNRK, SOS1, SPMIP2, SRSF6, STX19, TBC1D1, TBC1D8, TBCK, TMEM140, TMEM164, TMEM245, TMTC1, TNNI1, TRPC1, TTC28, TTC39C, TTLL7, TXLNB, UBALD2, ULK1, UNC80, USP25, WASHC2A, WNT9A, XPR1, YBX3, YPEL3, ZBTB16, ZC2HC1A, ZDHHC14, ZNF189, ZNF518A, ZRANB1, ZSCAN5A, ZYG11B

Column: NIHMS1835045-supplement-Supp_table_11_4.xlsx-PVneg_control-Gene
Genes (8): BCL2, C5AR1, INPP5F, MAP2, NMUR2, PHF21B, PLCE1, SCGB3A2

Column: NIHMS1835045-supplement-Supp_table_11_4.xlsx-RBM20_control-Gene
Genes (111): ABCG2, ACADL, AKTIP, APPL2, ARFGEF3, ARRB1, ASPG, ATOSA, ATXN7L1, BTBD9, C5AR1, CEACAM1, COL16A1, COL18A1, COL23A1, CYSLTR1, DACT3, DLGAP1, DNAI3, DNALI1, DNER, ECE1, EFCAB13, EIF4EBP2, FAM161A, FAM81B, FLNB, FMO5, GABPB2, GEN1, GRIA3, GSE1, HBA2, HEG1, HMGN1, HYAL4, IFFO2, INAFM2, ITGA11, KATNIP, KIAA0825, KIAA1614, KLHL36, LASP1NB, LDLRAD4, LMOD1, LPIN1, LTBP1, MAFK, MAP2, MEAF6, MGAT3, MRAP, MTM1, MXD4, MYL4, MYLK, NAAA, NCOR2, NEB, NEDD4L, NEU3, NFASC, NTRK2, NUP62CL, OSBPL1A, OTOA, P2RX1, PABPC4, PALM2AKAP2, PDE3B, PDE8B, PGAP2, PHF21B, PLCE1, PPM1E, PSMA1, PTK2B, PWWP3B, RASD1, SCGB3A2, SEPTIN9, SH3PXD2A, SH3RF3, SLC1A3, SLC22A5, SLC44A1, SLC7A8, SLITRK4, SLN, SMAD6, SMARCA2, SMC6, SOX9, SPINK2, SRCIN1, TBC1D8, TCTN1, TMEM232, TMTC1, TPM3, TTLL7, UACA, UNC80, UPP1, URB1, USP6NL, WASF3, WASHC2A, ZNF345, ZNF827

Column: NIHMS1835045-supplement-Supp_table_11_4.xlsx-TTN_control-Gene
Genes (173): ABCG2, ACADL, AKTIP, AMPH, ANKRD45, ANTXR2, APPL2, ARHGAP26, ARRDC3, ASIP, ATAD2, ATOH8, ATOSA, ATP2C1, ATPSCKMT, ATXN7L1, B3GALNT2, B3GALT5, BACH2, BCL2, C1QTNF7, C1orf21, C21orf91, C5AR1, C5orf46, C6, CC2D2A, CDC14A, CDKL5, CHKA, CHST3, CLHC1, COLQ, COX10, DHRS3, DIXDC1, DNAJA2, DOCK4, DPYSL2, EDA2R, EPHA7, EXOC6, FAM169A, FKBP5, FLI1, FMO4, FNDC3B, GABPA, GABPB2, GEMIN8, GEN1, GLG1, GLRB, GRK3, HEG1, HSPA2, HYAL4, IL31RA, IL6ST, ILDR2, INPP5F, IRF6, JAK2, JARID2, KATNIP, KCNAB2, KIF13A, KLF9, KLHL36, KPNA3, LDLRAD4, LGALS4, LTBP1, MAP2, MATN2, MBOAT2, MEAF6, MFAP3, MRTFB, MTM1, MTMR14, MTURN, MTUS1, NAAA, NCBP3, NFE2L1, NSUN2, NXPE3, OSBPL1A, OSBPL6, P3H3, PCSK5, PDE3B, PDE7A, PDLIM1, PDZD2, PGAP2, PHF21B, PHYHD1, PKD2, PLCE1, PPP1CB, PRICKLE2, PRIMPOL, PTPN11, PTPN14, RAB11FIP1, RANBP17, RBKS, RBL2, RHOBTB1, RYBP, SCGB3A2, SDR42E1, SDSL, SHOC1, SKA2, SKI, SLC1A3, SLC46A3, SLC7A8, SLITRK4, SMAD6, SMAD9, SMC6, SMOC2, SNCA, SOS2, SPART, SPIN1, SPRED2, SRCIN1, SRGAP3, ST3GAL4, STAT4, STX19, TBC1D1, TBC1D14, TBC1D8, TBCE, TCAIM, TENT2, TMEM185A, TMEM50B, TPM3, TPST2, TRNP1, TRPC1, TTC28, TTLL7, TXLNB, UACA, UBOX5, UNC80, UPP1, URB1, WASL, WBP1L, XPC, XPR1, YWHAG, ZBTB1, ZDHHC14, ZHX1-C8orf76, ZMAT1, ZMIZ1, ZNF106, ZNF189, ZNF441, ZNF518A, ZNF827, ZNF844, ZYG11B

Column: NIHMS1835045-supplement-Supp_table_20_3.xlsx-control_LMNA-Gene
Genes (1141): A4GALT, ACE2, ACOT2, ACSBG2, ACTB, ACTG1, ACTN1, ACVRL1, ADA, ADAM22, ADAMTS17, ADAMTS4, ADCY10, ADGRE5, ADH1B, ADIRF, ADM, AGBL1, AGBL5, AGPAT2, AIFM2, AKAP19, AKR1A1, AKR1B1, AKR1C1, AKR1C2, AKR1C3, ALG1L2, ALG3, ALK, ALKBH4, AMPD2, ANAPC11, ANAPC13, ANAPC15, ANGPTL1, ANGPTL2, ANKRD35, AP5S1, AP5Z1, APLNR, APOBEC2, APOD, APOE, APOL1, APOL2, APOL3, APRT, AQP7, ARF4, ARF5, ARFIP2, ARG2, ARHGAP29, ARID3A, ARID5A, ARL6IP4, ARL6IP5, ARLN, ARPC1B, ARPC5, ART3, ASAH1, ASB14, ASPSCR1, ATF6B, ATF7IP2, ATOX1, ATP1B3, ATP2C2, ATP5F1D, ATP5F1E, ATP5IF1, ATP5MC1, ATP5MC2, ATP5ME, ATP5MG, ATP5MJ, ATP5MK, ATP5PF, ATP6V1C2, ATP6V1F, ATP6V1G1, ATRAID, AUP1, AURKAIP1, B2M, B3GAT2, BAHCC1, BAIAP2L1, BANF1, BANK1, BAX, BCL3, BCO2, BHLHE40, BICDL1, BIN1, BLVRB, BMPER, BMX, BOLA3, BPGM, BRIX1, BRK1, BRMS1, BSG, BTG1, C12orf57, C14orf180, C17orf58, C19orf53, C1R, C1orf122, C1orf174, C3, C7, CA1, CACNB2, CALHM2, CAMK1, CAMK2G, CARD19, CARHSP1, CATSPERB, CAV2, CAVIN1, CAVIN3, CBFA2T3, CBR1, CBX3, CCDC107, CCDC178, CCDC200, CCDC69, CCDC8, CCDC85B, CCDC97, CCL11, CCL2, CCN1, CD14, CD151, CD248, CD2BP2, CD63, CD9, CDAN1, CDC37, CDC42EP1, CDC42EP2, CDC42EP4, CDH12, CDH18, CDH23, CDIPT, CDK18, CDK2, CDKL3, CDKN3, CEBPD, CENPO, CENPT, CERS2, CERS3, CES2, CFAP161, CFAP299, CFAP92, CFD, CFL1, CHCHD2, CHCHD5, CHRD, CHRDL2, CHRM2, CHST12, CIAO2B, CIMAP1B, CISD1, CLEC12A, CLIC1, CLIC5, CLIP2, CLNK, CLTB, CMTM6, CMTM7, CNPPD1, CNTNAP5, COCH, COL6A2, COPS6, COPS8, COPS9, COQ10A, COX4I1, COX5A, COX5B, COX6B1, COX6C, COX7A1, COX7A2, COX7C, COXFA4L2, CPNE9, CRAT, CREB3L1, CRIP2, CRLF3, CSDC2, CSF1, CSKMT, CSRP1, CSTF2T, CTSC, CTSL, CUTA, CWC25, CXCL1, CXCL12, CYB561A3, CYBA, CYC1, CYGB, CYP4X1, CYP4Z1, DACH2, DAD1, DAP, DARS2, DAZAP2, DBI, DBN1, DCDC2B, DDAH2, DDIT3, DDOST, DDX39A, DEGS1, DHPS, DHRS3, DHRS7, DNAAF2, DNAJC8, DNASE2, DNPEP, DOCK3, DPAGT1, DPF3, DPP10, DPP7, DRAP1, DRC11, DRC2, DTX1, DUOX1, ECE1, ECM1, EDARADD, EDNRB, EFCAB3, EFNA1, EHD2, EIF1, EIF2B4, EIF3I, EIF3K, ELANE, ELOB, ELOF1, EMC4, EMILIN1, EMILIN2, EMP3, ENG, ENO1, ENTREP2, EPB41, EPHB1, EPHX1, EPS8L2, ERCC6L, ERH, ERP29, ESRRA, ESRRB, ETHE1, ETV4, EVA1A, EXOSC6, F3, FAAP20, FABP4, FABP5, FADS1, FADS2, FADS3, FAIM2, FAM184A, FAM43A, FAM50A, FAU, FBLIM1, FBLN2, FBXL15, FBXO40, FBXW5, FGF10, FGF12, FGFR4, FHL3, FITM2, FKBP2, FLAD1, FLOT1, FLYWCH2, FMNL1, FRMD3, FRMD5, FSD2, FSHR, FTH1, FTL, FUCA2, FXYD5, FYRD1, G0S2, G6PD, GABARAPL2, GADD45B, GADD45GIP1, GALNTL6, GAPDH, GDE1, GGT5, GJA1, GLIPR2, GLIS2, GLOD4, GMPPB, GNB2, GPAT3, GPRC5A, GPS2, GPX4, GPX8, GRID2, GRIK1, GRIN2B, GRIN3A, GRM8, GRTP1, GSS, GSTK1, GSTM4, GSTP1, GTF2F1, GUCY1A1, GYPC, H1-0, H1-2, H2AJ, H2AZ1, H3-3B, HAX1, HDAC1, HES1, HEXB, HEXIM1, HIC1, HIGD1B, HINT1, HINT2, HLA-A, HLA-C, HMBS, HMGN3, HNRNPA0, HOOK2, HPSE2, HRH1, HSD11B1, HSD17B10, HSF1, HSPB1, HSPB3, HSPB7, ID2, ID3, IDH2, IDH3B, IDI1, IER2, IER3, IFI35, IFIT3, IFITM2, IFITM3, IFRD2, IGFBP4, IGFBP6, IL12RB2, IL15RA, IL18R1, IL1R1, INSIG1, INSRR, IRAK2, IRF1, IRF2BPL, IRGM, ISCA2, ISCU, ISG15, ISG20, ISYNA1, JAGN1, JTB, JUNB, JUP, KANK2, KANK3, KBTBD4, KCNE4, KCNJ6, KCNQ1, KCNV2, KDELR3, KIAA1143, KIAA1671, KIAA2012, KIFC3, KLF10, KNG1, KPNA2, KRT10, LACTB2, LAMA5, LAMC2, LAMC3, LAMTOR1, LAMTOR4, LAMTOR5, LAPTM4A, LARP6, LDHA, LDLR, LDLRAD2, LGALS1, LGALS2, LHFPL4, LHPP, LITAF, LMNA, LOXL2, LRCH4, LRP1, LRP4, LRPAP1, LRRC23, LRRC39, LRRC8B, LRRTM3, LSM10, LSM2, LSM4, LYSMD2, LYSMD3, MACROD2, MACROH2A2, MAD2L2, MAGEF1, MAGEH1, MAN2A2, MAOA, MAP3K11, MAP3K19, MAP3K8, MAPK7, MAPKAPK3, MARCHF3, MARCKSL1, MASP2, MCFD2, MCRIP2, MCRS1, MCTP2, MED22, MED31, MED9, MEDAG, MEGF11, MELTF, MFAP2, MGP, MGST1, MID1IP1, MIDN, MIEN1, MILR1, MIS12, MKRN3, MLF2, MLX, MMP14, MOB4, MOSPD3, MPDU1, MPG, MPP7, MRGPRF, MROH2B, MRPL14, MRPL20, MRPL23, MRPL28, MRPL34, MRPL36, MRPS10, MRPS21, MRPS26, MRPS34, MS4A13, MSC, MSMO1, MT-ATP6, MT-CO1, MT-CO2, MT-CO3, MT-CYB, MT-ND1, MT-ND2, MT-ND3, MT-ND4, MT-ND5, MT-ND6, MT1E, MT1M, MTCH1, MTFR1, MTHFR, MTSS2, MTUS2, MVP, MXRA8, MYDGF, MYH13, MYH14, MYH4, MYH6, MYH7B, MYL12A, MYL3, MYL6, MYL9, MYOCD, MYPN, MYRFL, MZT1, NAMPT, NAPRT, NAT9, NBL1, NCBP2AS2, NCKAP5L, NDRG2, NDUFA1, NDUFA6, NDUFAB1, NDUFAF3, NDUFAF8, NDUFB1, NDUFB10, NDUFB4, NDUFB6, NDUFC1, NDUFS3, NDUFS5, NDUFS8, NECAB3, NECTIN2, NEK10, NELFE, NEU1, NEURL1, NEURL2, NFE2L3, NFYB, NGF, NGFR, NID2, NIM1K, NINJ1, NKAPL, NKIRAS1, NMNAT2, NMT1, NOCT, NOP10, NOP16, NOP53, NOSIP, NOTCH1, NOTCH3, NOVA1, NPC2, NPPC, NQO1, NR4A3, NRXN1, NT5C, NTMT1, NUAK1, NUCB2, NUDT12, NUDT3, NUPR1, NXT1, OAZ2, ODAD3, OLFM2, OOEP, ORMDL2, OS9, OST4, OSTC, OTUB1, OXA1L, P3H1, P4HB, PALM, PALMD, PAM16, PAMR1, PAPPA2, PBDC1, PBLD, PCBP1, PCBP3, PCDH11Y, PCOLCE, PDC, PDE10A, PDE4DIP, PDE6C, PDGFRB, PDHB, PDXDC1, PEBP4, PECAM1, PEX16, PFDN2, PFDN5, PFDN6, PFKFB2, PFN1, PGCKA1, PGD, PGF, PGM5, PGRMC1, PHGDH, PHKG2, PHLDB3, PIGH, PIH1D1, PIM1, PIP4K2C, PIP5K1B, PIR, PKIG, PKM, PKP2, PLA2G2A, PLAC9, PLAU, PLAUR, PLCXD3, PLEKHA4, PLEKHA7, PLEKHG3, PLEKHG6, PLEKHJ1, PLET1, PLIN3, PLIN5, PLN, PLPBP, PLXND1, PML, PMVK, PNKD, PNRC1, PNRC2, PODXL, POLA2, POLD2, POLDIP2, POLE2, POLR2C, POLR2E, POLR2G, POLR2K, POLR2L, POP4, POR, POU2F3, POU5F1, PPARGC1B, PPCS, PPIA, PPIB, PPL, PPP1CA, PPP1R14A, PPP1R14C, PPP1R15A, PPP1R18, PPP1R3C, PPP4C, PQBP1, PRDX1, PRDX4, PRDX5, PRELID1, PRICKLE1, PRICKLE3, PRR13, PRXL2C, PSMA4, PSMA7, PSMB3, PSMB5, PSMB6, PSMB8, PSMB9, PSMC3, PSMC4, PSMC5, PSME1, PSME2, PTGES2, PTGIR, PTGIS, PTGS1, PTMA, PTMS, PTP4A3, PTPA, PTPRO, PTPRS, PYM1, PYURF, R3HDML, RAB11FIP4, RAB13, RAB26, RAB29, RAB32, RAB34, RABAC1, RACK1, RAD23A, RALYL, RAN, RAPGEFL1, RARRES1, RASD1, RASSF5, RBM42, RBM8A, RBP1, RBP5, RCC1, RCN3, RELB, RERG, RET, RGMA, RGR, RGS6, RGS7, RHBDD2, RHBDD3, RHBDL2, RHOBTB2, RHOC, RHOG, RHOT2, RIC3, RIGI, RIMS2, RIPOR2, RIPOR3, RNF181, RNF187, RNF212B, RNF220, RNF24, RNF5, RNF6, RPL10, RPL10A, RPL11, RPL12, RPL13A, RPL14, RPL15, RPL18, RPL19, RPL21, RPL23, RPL23A, RPL27, RPL27A, RPL29, RPL3, RPL30, RPL31, RPL32, RPL34, RPL35, RPL35A, RPL36, RPL36AL, RPL37A, RPL38, RPL4, RPL41, RPL6, RPL7, RPL7A, RPL8, RPLP0, RPLP1, RPLP2, RPS11, RPS12, RPS13, RPS14, RPS15, RPS15A, RPS16, RPS17, RPS18, RPS19, RPS19BP1, RPS2, RPS20, RPS23, RPS25, RPS26, RPS27, RPS27A, RPS28, RPS29, RPS4X, RPS5, RPS6, RPS7, RPS8, RPSA, RRAD, RTRAF, RUVBL1, RXFP1, S100A10, S100A11, S100A16, S100A4, S100A6, S1PR3, SAMSN1, SAP18, SAT2, SATL1, SCAMP2, SCAMP3, SCARA5, SCCPDH, SCUBE3, SDF2, SDF2L1, SEC14L2, SEC61B, SELENBP1, SELENOK, SELENOM, SELENOS, SEMA4B, SEPTIN9, SERF2, SERHL2, SERPINE3, SERPINF1, SERPING1, SERPINH1, SERTAD3, SF3A2, SF3B6, SH2D2A, SH3BGRL3, SH3GL2, SH3RF2, SHARPIN, SHISA5, SHKBP1, SHMT1, SIGIRR, SINHCAF, SIRT6, SIVA1, SKP1, SLC12A1, SLC14A2, SLC19A3, SLC1A2, SLC22A23, SLC25A5, SLC25A6, SLC26A5, SLC27A3, SLC27A4, SLC27A6, SLC2A3, SLC2A6, SLC31A1, SLC35B2, SLC35F1, SLC38A4, SLC39A7, SLC3A2, SLC47A1, SLC51A, SLC5A9, SLC7A6OS, SLCO5A1, SMG6, SMIM10, SMIM15, SMIM35, SMPD1, SMYD1, SNRPD1, SNRPD2, SNRPG, SNTG2, SNU13, SNX32, SOCS1, SOCS3, SORBS2, SOX4, SPARCL1, SPCS1, SPDYE1, SPDYE16, SPDYE2, SPDYE2B, SPDYE5, SPHK1, SPHKAP, SPOCK3, SPRTN, SPRY1, SPSB2, SQSTM1, SRA1, SREBF1, SRP14, SRP9, SSB, SSNA1, SSR1, SSR2, SSR4, SSU72, ST3GAL5, STAG3, STING1, STIP1, STK10, STK40, STUM, STX10, STX4, SUMF2, SUMO1, SUMO3, SWI5, SWSAP1, SYF2, SYT2, TAC4, TACC2, TAF6L, TANGO2, TAX1BP3, TBCB, TBL2, TCEAL1, TCEAL8, TCEAL9, TCF24, TCF7, TCIRG1, TEAD2, TECRL, TGFB1, TGFB1I1, TGM2, TICAM1, TIGAR, TIMCC, TIMM17B, TIMM44, TIMM50, TIMM8B, TIMP1, TINAGL1, TINF2, TIPE1, TKT, TLL1, TLNRD1, TM2D3, TM4SF1, TMA7, TMED2, TMED4, TMED9, TMEM100, TMEM115, TMEM120A, TMEM132D, TMEM138, TMEM147, TMEM150C, TMEM161A, TMEM176A, TMEM179B, TMEM208, TMEM258, TMEM33, TMEM41A, TMEM60, TMEM70, TMEM9B, TMSB10, TMSB4X, TMTC4, TMUB1, TMX1, TNFAIP2, TNFAIP6, TNFRSF19, TNFRSF1A, TNIP2, TOB1, TOM1, TP53I11, TPBG, TPGS1, TPI1, TPM2, TPM4, TPMT, TPTE2, TRABD, TRAPPC1, TRAPPC3, TRIM29, TRIM47, TRIM62, TRIM8, TRIP10, TRIR, TRMT112, TRPM3, TRPT1, TSBP1, TSPAN11, TSPAN18, TUBA1B, TUBB, TUBG1, TUFM, TVP23B, TXNDC17, TXNRD1, TYMP, UBA52, UBL4A, UBL5, UBTD1, UBXN1, UBXN11, UFC1, UNC79, UPP1, UQCC3, UQCR10, UQCRB, UQCRFS1, UQCRQ, URM1, UROD, USHBP1, USP39, USP50, VASN, VASP, VEGFD, VILL, VMA12, VPS4A, VSIR, VWA5A, VWC2, WDR45, WDR77, WDR83, XBP1, XYLT2, YIF1A, YIPF2, YKT6, ZDHHC9, ZFAND2B, ZFP36, ZFTA, ZNF219, ZNF385A, ZNF385B, ZNF428, ZNF565, ZNF589, ZNF593, ZNF668, ZNF79

Column: NIHMS1835045-supplement-Supp_table_20_3.xlsx-control_PKP2-Gene
Genes (448): ABCB9, ABCC4, ABCF1, ABHD12B, ABHD13, ACLY, ACSL4, ACTN1, ADA, ADAMTS17, ADAMTS4, ADAMTSL2, ADARB1, ADAT1, ADGRA2, AFAP1, AGBL3, AGBL5, AIFM1, AIMP2, AKR1A1, AKR1C1, AKR1C3, ALDH18A1, ALDH1A3, ANAPC13, ANGPTL2, APLNR, APOL3, ARG2, ARHGAP29, ARHGEF3, ARHGEF37, ARHGEF40, ARPC5, ASB14, ASS1, AVIL, BAG2, BAHCC1, BARD1, BBLN, BBOX1, BCAR3, BCL2L14, BCL3, BCL9L, BHLHE40, BHLHE41, BIN1, BLOC1S4, BTG1, C12orf60, C19orf18, C1GALT1, C8orf33, CAPN5, CATSPERB, CBX1, CCBE1, CCDC8, CCL2, CDAN1, CDC42EP1, CDC7, CDK18, CDKN3, CENPO, CERS3, CHD3, CHD4, CHFR, CHL1, CHRDL2, CHSY1, CIITA, CLP1, CMTM7, CNOT12, COA7, COL12A1, COL1A2, COL5A1, COL6A2, COMMD2, CPNE5, CPT1A, CPVL, CREB3L2, CSF1, CSKMT, CSRP1, CSTF2T, CTSC, CUEDC1, CWC25, CXCL1, CXXC5, CYSLTR2, DAB2, DAB2IP, DACT3, DAP, DAPK3, DCDC2B, DDX18, DGKI, DHRS3, DNHD1, DNM3, DNMT1, DNTTIP2, DOCK2, DOK1, DRC2, DRG1, E4F1, EHD1, EHD2, ELANE, ELN, ENAH, ENG, ENTPD7, EPAS1, ESRRA, ETS1, ETV4, F2RL1, FADS1, FAIM2, FAM171A1, FAM50A, FBLIM1, FBLN1, FGF10, FGF7, FGFR4, FHL3, FHOD1, FLOT1, FMNL1, FRMD6, G0S2, G6PD, GATD3, GDAP1L1, GFPT1, GLI2, GLIPR2, GLIS2, GLRA1, GLS2, GNA14, GNAO1, GORAB, GPATCH4, GPR157, GPR180, GPRC5A, GPSM2, GPX8, GRIK1, GRK5, GSPT2, GUCY1A1, GXYLT2, HDAC7, HEATR3, HEXIM1, HGF, HIC1, HK1, HMBS, HOOK2, HSPB8, ID2, ID4, IER3, IER5L, IFT43, IGFBP4, IL1R1, IL4R, INSRR, IRF1, ISOC1, JAK3, KANK2, KANK3, KCND3, KCNE4, KCNQ1, KDELR3, KIAA1671, KIFC3, KIRREL1, KIRREL3, KLF10, KLHL11, KLHL5, KPNA2, KSR1, LAMA4, LDHA, LDHAL6A, LDLR, LEAP2, LGALS2, LHFPL4, LIMK1, LMNA, LMOD3, LOXL2, LOXL3, LRP1, LRRC23, LRRC39, LSAMP, LSP1, LSS, LYSMD3, MAN2A2, MARCHF1, MARCKSL1, MCFD2, MICALL2, MIDN, MLX, MPG, MPP7, MRC2, MRGPRF, MROH2B, MSH6, MTFR1, MTHFD1L, MTHFR, MTSS2, MUS81, MYH13, MYH6, MYRFL, NAA38, NAA40, NAB2, NARS1, NAV1, NEK6, NEURL1, NFE2L3, NGF, NGFR, NIBAN2, NID2, NKAPL, NKIRAS1, NMNAT2, NMT1, NOCT, NOTCH1, NOTCH3, NPPC, NQO1, NRBF2, NRG4, NRP1, NTRK1, NUP42, OLFM2, OPN1SW, OSMR, PALMD, PAM16, PAMR1, PDE10A, PDE7A, PDGFRB, PDZK1, PECAM1, PGAM1, PGAP6, PGCKA1, PHGDH, PHKG2, PHLDB2, PHLDB3, PIK3C2B, PIM1, PKD1L3, PKD2L2, PKNOX2, PLA2G2A, PLAC9, PLAU, PLAUR, PLCD3, PLCXD3, PLEKHA4, PLEKHA6, PLEKHA8, PLEKHG3, PLEKHG6, PLOD2, PLPP1, PLXND1, PMEPA1, PNKP, POLA2, POMZP3, POR, POU5F1, PPL, PPP1R3C, PRICKLE1, PTGES2, PTGFR, PTGIR, PTGIS, PTRH2, PTS, PWWP2A, RAB13, RAB29, RAB3D, RAP2B, RAPH1, RARRES1, RASGRP1, RASSF5, RASSF9, RBP5, REC114, RELB, RERG, REXO4, RGR, RHBDD3, RHCE, RHOBTB2, RIGI, RIPOR3, RNF122, RNF152, RNF212B, RNF24, RRBP1, RTRAF, RWDD1, SAMD11, SBNO2, SEL1L3, SEPTIN9, SERPINE2, SERPINE3, SERTAD4, SH3BGRL3, SIRAL1, SLC12A7, SLC14A2, SLC16A2, SLC18A2, SLC19A3, SLC1A2, SLC24A1, SLC25A25, SLC26A5, SLC2A6, SLC31A1, SLC44A3, SLC51B, SLC5A9, SLC7A1, SLFN5, SMC1B, SMG6, SOX4, SOX9, SPACA6, SPAG1, SPAG6, SPHK1, SPRTN, SRA1, SREBF1, ST3GAL2, ST3GAL5, ST8SIA1, STAG3, STAMBPL1, STARD8, STK10, STK40, STPG4, STUM, SURF4, SYNE3, SYNJ2, SYNPO, TACC2, TBX18, TBX20, TCHP, TGFB1, TGFB3, TIGAR, TIMM8B, TLE2, TLL1, TMEM138, TMEM223, TNFAIP2, TNFAIP6, TNFRSF19, TNFRSF1B, TPM4, TRIB2, TRIM47, TRIOBP, TRIP10, TRPM2, TRPM3, TSPAN11, TSPAN14, TUBG1, TWIST2, TXLNA, UBTD1, UNC5B, UPP1, VASN, VAV2, VCAN, XBP1, XYLT1, ZBTB6, ZC2HC1C, ZC3H12A, ZCCHC24, ZDHHC14, ZFTA, ZNF16, ZNF423, ZNF589, ZNF70, ZNF92, ZNRF1, ZSCAN21
